Paper: PMC4372517
Gene lists read by software from the paper's tables and supplementary files (Rummagene). Names were converted to human gene symbols, whatever the organism studied; row order is not kept.

Column: pgen.1005062.s001.docx-0-Names_of_human_genes
Caption: and Fig. 1. This mouse syntenic region contains 15 Hsa21 orthologous genes (Fig. 1A, **S1 Table**)  Orthologous genes on Mmu16 and Hsa21 Hspa13-App region.(DOCX)  Click here for additional data file
Genes (13): GABPA, MRPL39, SAMSN1, JAM2, CHODL, ATP5PF, NCAM2, NRIP1, APP, CXADR, BTG3, USP25, C21orf91
